Paper: PMC12025963
Source: Rummagene, which extracts columns of genes from supplementary tables. Genes are given as human symbols even where the study used another organism, and not in the table's order.

Column: cancers-17-01360.nxml-Table_1-Gene_Symbol
Genes (10): PDGFRB PPARG ANGPT2 VIM CDH2 VEGFA FLOT1 CDH1 COL1A1 PGP
